Paper: PMC8261504 (part 68 of 183)
Source: Rummagene, which extracts columns of genes from supplementary tables. Genes are given as human symbols even where the study used another organism, and not in the table's order.

Column: ADVS-8-2101458-s013.xlsx-S_Table_8_3_GSE21032-Unnamed_203
Caption: Supporting Table 8.3  Click here for additional data file
Genes (411): ABRAXAS1, ACBD3, ACOT6, ACTR2, ACVRL1, ADA, ADGRD1, ADISSP, ADK, ADSS1, AGGF1, AGRN, AHCY, AIF1, AJUBA, AK1, AKAP12, AKAP13, ANAPC1, ANKRD46, APBB2, APLP2, APOOL, ARHGAP11A, ARHGAP29, ARL4C, ARSJ, ASB16, ASCL1, ATP2A3, ATP5MC1, ATP6V0A1, ATP6V0C, ATP8A1, BAIAP3, BBS1, BCAT1, BCL10, BCL11B, BDKRB2, BOLA2, BRD2, BRD7, BST2, C2orf76, C8A, CACNA1H, CACNG1, CACNG2, CAMK4, CANX, CARD9, CCK, CCNE2, CCR6, CD14, CD151, CD2, CD3D, CD4, CD48, CD55, CD69, CD86, CDC50B, CDH2, CDH8, CDK19, CDKN1C, CELSR3, CENPI, CGNL1, CHORDC1, CKAP2L, CKS2, CLCN5, CLDN23, CLDN9, CNNM1, COA3, COBL, COPS2, COX7A1, CPSF7, CREBL2, CRYBA2, CSPG5, CYBA, CYLD, DARS1, DAZAP2, DCP2, DCTN1, DDIT3, DDIT4, DGKE, DIPK1B, DIS3, DMTN, DNAJC9, DPP4, DPP8, DYNC1I1, EBF2, EIF4A3, EIF4EBP1, ELFN2, ENPP4, ENTPD1, EPS15, ERBB2, ERBB3, ERGIC2, ESCO2, ESM1, ETNK1, FAM120A, FAM181B, FASN, FGF2, FHL1, FLCN, FLVCR2, FMNL1, FOXA1, FOXD1, FSCN1, FUT2, FXYD2, GABRA6, GCNT3, GGH, GLB1L2, GPER1, GSE1, GSTK1, GTPBP2, GZMA, H3C7, HAGH, HAMP, HBA1, HCCS, HCN3, HEXIM1, HLA-G, HMGA2, HS3ST3A1, HSD3B1, HSPA1A, HSPA1L, HTR7, IFNGR1, IGFBP4, IGL, IL23A, IL2RA, IL2RB, IL36A, IL36RN, IL4I1, INPP4B, INSM1, IQGAP2, IRX3, ISG15, ITGB3, ITPR3, JMJD1C, KATNAL1, KCMF1, KCNC2, KCTD10, KIAA1143, KIF20B, KIT, KLF10, KLF2, KLF5, KLHL5, KMO, KMT5C, KNG1, KPNA2, KRT8, KSR1, LAGE3, LAMC2, LBR, LDAF1, LILRA2, LIMS1, LMO1, LNPK, LPIN2, LPXN, LRG1, LRP12, LUZP1, LYRM9, MAFF, MAN1A1, MAP3K20, MAP4K1, MAPKAPK2, MAPRE2, MBL2, MBOAT1, MCC, MINPP1, MME, MMP1, MNAT1, MORC4, MRGPRX3, MRPL13, MRPL2, MSR1, MT1X, MTF2, MTMR4, MTNAP1, MUC5AC, MYBL1, MYLK, NAGS, NASP, NBPF10, NCAPG2, NCR2, NDUFB11, NEDD4L, NEIL3, NEK2, NFATC3, NFIX, NFKB1, NHEJ1, NID1, NIN, NIPSNAP2, NKX6-1, NOC3L, NOLC1, NOS1, NOTCH4, NSL1, NTN4, NUDCD1, NUDT6, NUP42, ODC1, OLFM1, OR2AT4, OR52N2, OR9Q2, P2RX7, P2RY14, P2RY6, PAFAH2, PAIP1, PAQR4, PASK, PCSK6, PDHB, PDIA3, PGAP1, PGGHG, PGK2, PIK3CG, PKD1, PLA2G2D, PLA2G2E, PLSCR1, PMAIP1, PMM2, PNPLA3, POLD4, POMC, PPAT, PRC1, PRKAR2B, PSAT1, PSMD13, PTDSS2, PTX3, PUDP, QKI, QSER1, RAB1A, RAB22A, RAB27A, RAD23B, RAP2A, RARG, RBP4, RCN1, RELA, RHOD, RIN3, RNASEH2A, RNF141, RNF185, RNF41, RPN2, RPS26, RPS5, RRP15, RTN2, SCAMP1, SCD, SCRN1, SDR39U1, SEMA3F, SERPINA9, SERPINF1, SGCB, SH3GL3, SHISA6, SHROOM3, SLC11A2, SLC15A2, SLC1A2, SLC22A4, SLC25A21, SLC2A1, SLC30A2, SLC35H1, SLC5A1, SLC7A5, SLC9A6, SLCO1B3, SLCO4A1, SMAD4, SMAD6, SMAD7, SMCO4, SMIM7, SMIM8, SMN1, SMPD3, SNRPA1, SORT1, SOX5, SPAG17, SPAG5, SPG21, SPIC, SPMIP6, SPRY2, SPTBN1, SRFBP1, SRGN, SRPX, SRRT, STEAP2, SYCP1, SYNCRIP, TACC3, TAF4, TBC1D16, TFAP2A, TGS1, TIMM22, TLCD1, TLR1, TM4SF5, TMED4, TNFAIP1, TNIP1, TNMD, TNPO1, TNS1, TP53, TPI1, TRIB1, TRIM26, TRIM38, TRIM58, TRIML2, TSC22D3, TSEN2, TSPAN17, TTC28, TUBA3D, TUBA4A, TUBB2B, TUBB3, TXNIP, TYMS, UBE2L3, UBL3, UGDH, UMPS, UPP2, UQCC1, USP7, VBP1, VPS72, VSIR, WRAP73, XRCC1, YBX1, YKT6, YWHAQ, ZDHHC2, ZFP69B, ZMYM2, ZNF235, ZNF264, ZNF503

Column: ADVS-8-2101458-s013.xlsx-S_Table_8_3_GSE21032-Unnamed_204
Caption: Supporting Table 8.3  Click here for additional data file
Genes (408): AASDHPPT, ABHD17C, ACADSB, ACAN, ACBD5, ACTR2, ADCY1, ADGRG1, AIF1, AKAP10, ANKRD17, ANXA7, APH1B, AQR, ARF1, ARFRP1, ARG2, ARHGEF6, ARSB, ASCC3, ATF7, ATP2A1, ATP5MGL, BCL2L1, BCL2L11, BCLAF1, BLM, BMAL2, BNC2, BRAF, BRD3, BRD8, BRF1, C2, C22orf39, CACNA1G, CALD1, CAMK2N1, CAPG, CAPN15, CAPN2, CBFB, CCKAR, CCNDBP1, CD248, CD2AP, CD38, CD74, CD8B, CDC23, CDC37, CDC42, CDCA7, CDCA8, CDH1, CDH13, CDK5, CENPU, CERS6, CGB5, CHCHD4, CHD7, CHEK1, CHRNA3, CHST7, CIITA, CLEC10A, CLIP1, CLPTM1, CMPK1, COL4A3, COPS5, CPAP, CPNE3, CRIP1, CSF3R, CXCL10, CXCL11, CXCL2, CYB5B, DCBLD2, DDR1, DDX18, DEFB131A, DGKD, DHDDS, DIS3L, DMD, DNAJA1, DNM2, DNMT1, DOCK11, DPY19L1, DUSP16, DUSP26, DUSP7, E2F4, ELANE, ENAH, ENTPD5, EPCAM, ETF1, ETS2, EXOSC9, FAHD1, FAM78A, FASTKD2, FBL, FBP1, FCMR, FNTA, FOXO1, FOXP2, FOXP4, FUCA1, GABARAPL1, GALC, GALNT10, GASK1B, GET1, GJA4, GK, GLB1L2, GLCCI1, GLRX, GM2A, GMNN, GNB1, GPI, GPR143, GPRC5B, GRM3, GSTM2, GTF2B, GUCY1A1, H2AJ, H2AZ2, H2BC11, HADHB, HAVCR2, HAX1, HCLS1, HELLS, HEY1, HID1, HIKESHI, HIPK3, HK2, HMGB3, HMGN4, HOXB13, HS6ST1, HSD17B10, HSD17B2, HSPA4, HTR1E, IAH1, IDH1, IDH2, IFI44L, IFITM2, IFNA13, IGF1, IL37, INHBA, INKA2, IQGAP1, IRF8, ITGB5, ITIH3, ITPK1, ITPR1, IVNS1ABP, JADE2, JOSD1, JRK, JUN, KCNJ3, KLHDC8B, KLHL24, KMT2A, KRT6C, LAMP2, LAP3, LAPTM4A, LARS1, LCAT, LHX6, LIMCH1, LPGAT1, LSM4, LXN, LYPD3, MACROH2A1, MANEAL, MAP1LC3B, MAP2K3, MAPK13, MARK2, MBD2, MCL1, MCM3, MCM4, MCM6, ME1, MEN1, MEOX1, MET, MFRP, MRPS34, MSR1, MTHFD1L, MUC3B, MUC6, MYB, MYO5A, NCAPD3, NDRG3, NDUFB2, NEBL, NMI, NPLOC4, NPSR1, NR4A2, NSD2, NT5E, NTRK3, NUDT2, NUP35, NXN, OCA2, ODAD4, ONECUT1, OR52E6, OR8B12, P2RX2, P2RY2, PAK1, PBX2, PCDHGA7, PCK2, PCNX4, PDE5A, PDE8A, PDHB, PDLIM4, PER2, PERP, PEX26, PFKFB2, PGM1, PHB2, PHLDA3, PIAS1, PITX2, PLBD2, PLEKHM2, PLEKHO1, PLTP, PLXDC1, PNN, PNRC1, POLA1, POLD1, POLDIP3, POLI, POLR1B, POLR2H, POSTN, PPARA, PPBP, PPP3CB, PREB, PSMD11, PSME1, PTDSS1, PTGER4, PUM2, PYY, QSOX1, QTRT1, RAB3A, RAB3IL1, RAE1, RAI1, RALBP1, RBM39, RBPJL, RCL1, RGS9, RHOBTB1, RIPK4, RNASEL, RNF26, RNF38, RPLP2, RPS2, RPS23, RPS27, RPS6, RRP7A, RUBCNL, S100A4, SACK1H, SAMD13, SAMM50, SCAMP2, SDAD1, SDC1, SEC24A, SEMA3C, SERPINB1, SERPINE2, SERPINF2, SFN, SGK1, SGO1, SIX3, SKP2, SLC10A2, SLC14A1, SLC1A1, SLC1A3, SLC22A4, SLC24A3, SLC25A17, SLC26A8, SLC30A3, SLC38A5, SLC6A5, SLC7A11, SLPI, SMC5, SMG1, SMG5, SOCS2, SOCS4, SOX21, SPECC1, SPRING1, SPTBN2, SQOR, SSX2IP, ST8SIA6, STMN1, TACO1, TAF12, TAGLN, TAGLN3, TCEAL9, TCERG1, TCF20, TCN1, TERF1, TESC, TEX10, TGFB2, TIMM8B, TLE3, TLK1, TMC3, TMED8, TMEM171, TMF1, TNFRSF4, TNFSF9, TOP3A, TPM4, TPR, TRAF3IP2, TRIM21, TRIM66, TRMT1, TSPAN7, TSPYL2, TTC38, TTK, TUBA4B, TWF1, TXNIP, TYMP, UBE2D2, UBE2N, UBE2Q2, UBE2R2, UGT2B10, UPP1, UTP25, UXS1, VAMP2, VAMP5, VDAC1, VPS13C, WASL, XRCC2, YWHAG, YWHAH, ZBED8, ZBTB16, ZC2HC1C, ZFP82, ZNF277, ZNF335, ZNF649, ZNF689, ZNF787, ZSCAN16, ZYG11B

Column: ADVS-8-2101458-s013.xlsx-S_Table_8_3_GSE21032-Unnamed_205
Caption: Supporting Table 8.3  Click here for additional data file
Genes (402): AAMP, ABHD17A, ABI1, ABL2, ABLIM3, ACSL1, ACTN1, ADAT3, ADCY3, ADD1, ADGRB1, AGA, AKAP9, ALPL, AMACR, AMHR2, ANKRD11, ANKRD13A, AP3M2, APLN, APLP1, ARFGAP1, ARHGAP12, ARHGAP30, ARIH1, ARPC4, ASF1A, ATF3, ATP2A2, ATXN7, AVP, B4GALT5, BAZ2A, BBS4, BCAP31, BCL3, BMPR1A, BRIP1, BTBD3, CA12, CACNA2D2, CACNB2, CAD, CAPG, CASP2, CAT, CBX1, CBX7, CCDC149, CCDC59, CCDC97, CCKBR, CCL2, CCR7, CD164L2, CD3G, CD58, CD74, CD9, CDC20, CDKN3, CEBPZ, CENPF, CENPN, CEPT1, CFAP300, CHRM2, CNN2, CNNM4, CNTNAP3, COL4A2, COMT, COTL1, CTH, CTSA, CTSD, CTSG, CTSL, CUL4B, CX3CL1, CYB5A, CYREN, DAPK1, DDB1, DDIT3, DDX11, DDX51, DEPP1, DGCR2, DHFR, DHRS11, DHRS3, DHX30, DICER1, DNAH1, DNTT, DOK7, DSG3, DTX3, DUSP6, E2F1, EEF1A2, EFCAB6, EGLN1, EHMT2, ELK3, ELMOD1, ELP3, EMB, EPHA2, ETS2, ETV3, EXOSC5, FAM162A, FBL, FBXO32, FCRL2, FEN1, FGD3, FGFBP1, FHL2, FIG4, FIGN, FITM2, FJX1, FLT1, FOXM1, G0S2, GABRP, GADD45A, GADD45B, GADD45G, GALNT10, GALNT12, GCHFR, GDNF, GINS1, GLRA2, GLS2, GM2A, GMPR, GNAI1, GNB3, GOLT1A, GPC4, GPR26, GPX7, GRHPR, GRIN3B, GSTM3, GTSE1, GXYLT2, GZMA, H4C13, HADH, HAT1, HDAC6, HID1, HLF, HSF1, HSPB1, HSPH1, ICAM3, IDH2, IER2, IFT27, IGSF9, IKZF1, IL16, IL1RAP, IL36B, IL4I1, INA, INPP4B, IQGAP1, IRF1, ITGA6, ITGA9, ITGAL, ITIH1, ITPR1, ITPR2, KBTBD12, KCNE3, KCNH2, KDM1A, KIF15, KIF18B, KIF2A, KLC1, KLF2, KLK11, KPNA4, KRAS, KRT81, KRTAP21-1, LAMA4, LAMB2, LDAF1, LDHA, LDLR, LEF1, LEPROT, LHB, LIMS1, LPAR2, LYRM1, MACIR, MAML3, MAOA, MAP2K2, MAP2K4, MAP3K14, MAPKAPK2, MBNL1, MC4R, MCM5, MFAP3L, MGAM, MIF4GD, MITF, MPHOSPH6, MRPL23, MRPL46, MT1G, MTHFD2, MUC7, MYBPC3, MYC, MYO1D, MYO3B, MYO7A, NCBP1, NCKAP1L, NCOA1, NDUFA9, NECAP2, NEK3, NEMF, NIP7, NLE1, NLGN3, NMT2, NOS3, NR2C2, NSUN2, NTAN1, NUDCD2, NUDT11, NUP133, NUP37, OLFM1, OR52E8, OR7C1, OR8K3, ORC1, OSBPL3, OSCP1, PAK1, PAK2, PARPBP, PCBD2, PDCD2L, PDE4DIP, PGCKA1, PGRMC2, PHB1, PIERCE1, PLAAT3, PLEK, PLEKHB1, PLEKHG3, PLIN2, PLK3, PLOD2, PLPPR2, PMAIP1, PNRC2, POLA2, PPARD, PPIL6, PPP1R10, PPP1R8, PRAME, PRC1, PRDX2, PRELID1, PRKCH, PRMT8, PSMA3, PSME2, PTPN6, PYCARD, RAB2A, RAF1, RANBP2, RASAL2, RASGRP1, RGS12, RHOF, RIDA, RIMS2, RNASE2, RNF141, RNF5, ROCK1, RPA3, RPL14, RPL27A, RPL8, RPS24, RPS27A, RPS7, RRAS, RRBP1, RUNX2, S100A6, S100A7A, SAT1, SCAF4, SCARB1, SCEL, SEC23IP, SEMA3A, SERPINB10, SERPINF1, SESN1, SETD4, SFT2D2, SHANK3, SHISA2, SHMT2, SIAH2, SIK1, SKIL, SLAIN2, SLC12A4, SLC1A7, SLC24A1, SLC37A4, SLC38A10, SLC5A3, SLC7A7, SMARCD3, SMCHD1, SNRNP27, SNTB2, SORL1, SOX30, SP140L, SPRTN, SPTBN1, SRC, SRRM2, SSH1, ST13, STMN1, SUMF1, TACC2, TAF1C, TBC1D13, TBC1D2B, TECR, TFPI, TIA1, TIMCC, TJP2, TLK2, TLR2, TM2D3, TNFAIP1, TNFAIP2, TNFAIP8, TNFRSF17, TOB1, TOE1, TRAFD1, TRAP1, TRAPPC14, TRIM21, TRIP12, TRPC4, TTC13, TTC39A, TTC6, UAP1, UBE2V2, UCKL1, UMPS, USP32, USP6NL, VPREB1, WHR1, WIZ, ZBED1, ZCCHC7, ZDHHC5, ZFPM2, ZHX2, ZNF365, ZNF394, ZNF416

Column: ADVS-8-2101458-s013.xlsx-S_Table_8_3_GSE21032-Unnamed_206
Caption: Supporting Table 8.3  Click here for additional data file
Genes (403): ABCA9, ABCF2, ABHD8, ABI3BP, ABL1, ACOT7, ACSM2A, ACTA2, ACTB, ACTN2, ADCY7, ADD3, ADIRF, ADSS1, AGL, AIDA, AKR1C3, AKR7A3, AKT1, AKTIP, ALDH8A1, ALDOC, ALX3, ANKRD17, ANTXR1, AP1G1, AP2S1, AQP4, ARHGEF6, ASB9, ASCC1, ATP11B, ATP2A3, ATP5F1E, ATP5MC3, ATP6V0A1, ATP6V1C1, ATP8B2, AUTS2, AVPR1A, BAX, BCKDK, BNIP3L, BOD1L1, BRD3, BSG, BST1, C1orf115, C3AR1, CABP7, CACNA2D1, CACYBP, CADM3, CAPZA2, CASP3, CCDC71, CCL24, CCS, CCSAP, CD14, CD28, CD9, CDC123, CDC42EP3, CDC6, CDH1, CDK14, CDK17, CDKL5, CENPA, CENPC, CEP55, CETP, CFAP126, CFAP65, CGB8, CHCHD6, CHST14, CHSY1, CIITA, CITED2, CLCN3, CLTB, CMTR1, CNTN2, COLGALT1, COLGALT2, COQ2, CPEB3, CPXM1, CRABP2, CRISPLD2, CRYBB2, CSF1, CSHL1, CSNK2A1, CSTB, CTCF, CTSV, CYCS, CYP4A11, CYP4F12, CYRIA, DAB2IP, DAD1, DBR1, DCP1B, DDIT4, DDX3X, DEGS1, DGKA, DMPK, DPP9, DRG2, DTYMK, ECE2, EDN2, EGR3, EHD1, EIF1B, EIF3J, EIF4A1, ELOB, ELOVL6, ERLIN1, ETNK1, F3, FAM117A, FAM171A1, FAS, FCN3, FGG, FKBP4, FOXK2, FSCN1, FXR1, FZD6, GCSH, GDA, GEMIN2, GFOD1, GIT1, GIT2, GLRA1, GMDS, GNA11, GNAI1, GNS, GOSR2, GOT1, GPR87, GRINA, GRSF1, GSTM1, GSTM2, GSTT4, GUCA1A, GULP1, H3C10, HAUS6, HEBP2, HELZ, HELZ2, HGFAC, HIPK1, HIVEP3, HMG20B, HMOX2, HOPX, HP1BP3, HSPA2, ID3, IFIT3, IFNA14, IFT80, IFTAP, IGF2, IGFBP2, IGFBP6, IL36G, ING1, INHBC, INTS1, INTS2, INTS8, IRAK3, IRF7, IRF8, IRX1, IRX2, ITPR3, ITPRID2, KALRN, KAT2B, KDM3B, KIF1C, KIF3C, KLF3, KLF6, KLF9, KLHDC8A, KNOP1, KNTC1, L1CAM, LDLR, LHB, LHCGR, LPGAT1, LRG1, LRRC41, LYAR, MAN1A1, MAP3K13, MAP4, MAPKAPK3, MDM2, MEF2A, MGAT4B, MMP9, MRE11, MRPL13, MRPL52, MS4A4A, MYBL1, MYO1C, NDC80, NEDD4, NEUROG3, NFKB2, NLRP1, NOD2, NSMCE1, OPN3, OR2H1, OR52E4, OR8K1, P2RY2, PAQR5, PCDHB10, PCMTD2, PDPK1, PENK, PEX39, PGM2L1, PIK3CA, PIK3R4, PIKFYVE, PIM2, PLEC, PLOD2, PLPBP, PMAIP1, POLE2, PPP1R12A, PSMB9, PTGES, PTH1R, PTPN1, PTPN12, PTPRA, PTRH2, PXMP4, PYM1, QKI, RAB15, RACK1, RAP1GAP, RARRES1, RASGRF1, RASSF1, RBM33, RBM5, RCC2, RHOBTB1, RHOBTB3, RHOV, RNF207, RNFT1, RORC, RPL10A, RPL23, RPL7, RPS10, RPS28, RPS8, RUNX2, RUSC1, S100A8, S100B, SAMD4A, SCN1B, SEC24D, SEH1L, SELENOW, SEMA4D, SERPINB11, SESN1, SFPQ, SHROOM3, SIGLEC6, SIM1, SKAP1, SLC10A6, SLC19A1, SLC19A3, SLC25A20, SLC25A41, SLC31A1, SLC33A2, SLC39A7, SLC4A1, SLC68A1, SLC6A9, SLC9A8, SLFN11, SLIT3, SMARCA4, SMC1A, SMPDL3A, SNX5, SOCS3, SP1, SP100, SPAG9, SPARC, SPC25, SPDL1, SPTLC2, SSRP1, ST8SIA5, STAT1, STBD1, STEAP4, STK17A, STX1A, SULF1, SULT1C2, SUMF1, SYDE1, SYTL5, TAF1B, TANC2, TAT, TBCEL, TCEAL9, TCF7, TDP2, TENT4B, TERF1, TFDP1, TFPT, TGFBI, THEM6, THOC1, THOC5, TIMM10, TIMM17B, TKT, TLE4, TLK2, TLR2, TMC5, TMEM126A, TMEM94, TOB1, TPD52, TRAM2, TRAPPC3, TRIM2, TRIP13, TRNP1, TTC17, TTN, TUBA1A, TUBA1B, UBASH3B, UBE3A, UBE4A, UBXN7, UGT2A3, USP13, USP14, USP7, VARS1, VPREB3, WDFY3, WSB1, XBP1, XKR8, XRCC5, ZBED3, ZBTB33, ZCWPW2, ZEB2, ZFP3, ZFX, ZIC2, ZIK1, ZNF230, ZNF516, ZNF85, ZSCAN26, ZSWIM4

Column: ADVS-8-2101458-s013.xlsx-S_Table_8_3_GSE21032-Unnamed_207
Caption: Supporting Table 8.3  Click here for additional data file
Genes (381): ABAT, ABCC5, ACACB, ACBD3, ADAMTS9, ADCK2, ADNP2, ADRB2, AFAP1, AGL, AIMP2, AJM1, ALDH3B1, ANGEL2, ANKRD1, ANP32E, AP4M1, ARHGAP22, ARMCX1, ASXL1, ATF3, ATF7IP, ATP2B2, ATP2B4, ATP5F1A, ATP5F1C, ATXN1, AURKA, AVPR1B, BBS2, BCKDHB, BCL11A, BSG, BSND, BUB1B, C1GALT1, C6orf136, CA10, CACNB1, CALCRL, CAMKK2, CARTPT, CASK, CBARP, CCDC69, CCDC80, CCL3L3, CCNE2, CCNH, CCR8, CD2, CD28, CD53, CD72, CDC25B, CDC42EP2, CDCA3, CDH11, CDK9, CDKN1C, CDKN2B, CEBPG, CEP162, CHMP5, CHST12, CLBA1, CLDN1, CMA1, CNBD2, CNN1, COCH, COL1A1, CPSF4L, CPT1B, CRIM1, CRYGC, CRYM, CTSL, CUL5, CXCL11, CXCR3, CYP24A1, DCBLD1, DCLRE1A, DCTN4, DDX21, DEPDC5, DMRT1, DNAJC21, DNTTIP2, DOK4, DPPA4, DTL, DUSP8, DYNLT3, EEF1B2, EFHD1, EFNA4, EFNB2, EIF3J, ELAVL4, ELL, EME2, EMP2, ENTPD1, EPCAM, EPS8L2, ERMP1, EVI2B, EZH2, F2RL3, FABP7, FAM228A, FAM3C, FBXO44, FGA, FGFR3, FH, FN1, FNTB, GABARAPL2, GEMIN6, GGA1, GGN, GINS1, GNAS, GNL2, GOLGA4, GPR142, GPR65, GPR84, GRK6, GSDMD, GSTK1, GSTO1, GTF2B, HERC2, HIGD1A, HK2, HKDC1, HMOX1, HOXB9, HSPA4L, HTR1A, IFIH1, IL1RN, IL4R, INSR, IRF2, IST1, ITGA4, ITGA8, JAK2, KCNH1, KCNK1, KCNK5, KDM5D, KHDRBS3, KIF11, KIF1B, KIF5A, KIRREL1, KLF9, KLHL29, KLK9, KNDC1, KRT14, KRTCAP3, LAGE3, LASP1, LDB1, LGALS1, LGALS8, LIN37, LIPC, LMO2, LONP2, LPA, LSM1, LSP1, LTK, LVRN, MAGED2, MALL, MANF, MAP2K4, MAP4K5, MAPK8IP3, MARCO, MAT2A, MCF2L2, MDFIC, MDH2, MED16, MEST, MET, MLH1, MLKL, MRPL1, MRPL3, MTCL1, MTF2, MX2, MYH8, MYL7, NADK, NAMPT, NCBP2, NEBL, NIBAN1, NIPAL3, NKTR, NOP16, NPC2, NPTX2, NRARP, NSUN5, NT5E, NUAK1, NUP155, NUP85, OBSCN, OR56A3, OR6T1, OSBPL5, OTUB2, P2RX1, PACSIN2, PAFAH1B1, PARP14, PAX6, PCK1, PCNX1, PEX1, PEX7, PFKL, PFKP, PFN1, PHKA2, PHLDA1, PHYH, PI4KA, PIK3IP1, PLA2G4C, PLEKHB2, PLEKHF2, PLPP4, POLD1, POLE3, POLR1F, PPL, PPM1B, PPP1CB, PPP1R9A, PRKAR1A, PRKAR2A, PRPS2, PRRC2C, PSMA5, PSMB6, PSME2, PSMF1, PTGFRN, PTPN5, RAB2A, RAB38, RABAC1, RAP1B, RASGRF2, RAX, RBM5, RBMS3, RET, RGS16, RGS19, RGS3, RHOBTB1, RIDA, RIOX2, RIT2, RMND1, RPL10, RPL35A, RPS25, RPS29, RPS9, RRAD, RRP12, RRP9, RSAD2, RTL5, RUNX1, S100A10, S100A4, S100A7, S100P, S100PBP, SAMD4A, SAP25, SARAF, SCAMP5, SCNN1B, SCUBE2, SDR16C5, SEC16A, SELL, SELP, SERPINB12, SERPINB7, SERPINF1, SESTD1, SH3BP2, SIAH1, SIRT1, SLC16A14, SLC16A4, SLC25A13, SLC25A15, SLC26A2, SLC30A1, SLC31A1, SLC3A2, SLC4A3, SMC1A, SMIM3, SNN, SNX6, SOX9, SPAG7, SPRY2, SPTLC3, STOM, SUOX, SUZ12, SV2A, TAF15, TAF1A, TAF1D, TAOK1, TBL1X, TCF25, TEX261, TGIF1, TGIF2, TIMP2, TJAP1, TLCD4, TLN1, TMEM184B, TMEM200A, TMEM63C, TMEM64, TMPO, TOP2A, TP53, TPD52L2, TRAF3IP2, TRIP13, TXNL4A, TXNRD1, TYMS, UBAC1, UBE2E1, UBE2N, UBR2, UBR7, UPK1B, USP29, VANGL2, VEGFC, VHL, WDHD1, WDR33, WDR4, WWTR1, ZBTB16, ZKSCAN1, ZMIZ2, ZNF180, ZNF496, ZNF568

Column: ADVS-8-2101458-s013.xlsx-S_Table_8_3_GSE21032-Unnamed_208
Caption: Supporting Table 8.3  Click here for additional data file
Genes (389): A2M, AADAC, ABCA8, ACAD9, ACO2, ACOT13, ACTR2, ACYP1, ADA, ADAMTS19, ADAMTS2, ADCY9, ADRA2A, ADRB2, AGO1, AKR7A3, ALK, ALOX5AP, ALX3, AMD1, ANKRD12, ANKRD22, ANXA2, AOX1, AP1B1, APP, ARHGEF2, ATF2, ATP2B3, ATP5ME, ATRN, B3GALT5, BBIP1, BDH1, BDNF, BHLHE41, BIRC5, BMS1, BPNT2, C1R, C22orf39, C2CD2, CACNG8, CALD1, CAMSAP2, CAND2, CAPN7, CASP9, CAVIN3, CCDC71L, CCL2, CCL5, CCNB1, CCNH, CD19, CD2BP2, CD300A, CD3E, CD63, CD69, CD82, CD84, CDC25A, CDC34, CDCA7L, CDIP1, CDKN2D, CDON, CEBPA, CELSR2, CENPF, CHAF1B, CHRNA1, CIC, CLPX, CMKLR1, CNDP2, CNOT12, CNOT2, CNOT8, COL4A4, COMT, CSF3R, CSK, CTNNA1, CTSC, CX3CL1, CXCL8, CXCR4, CYC1, DCBLD2, DDOST, DDX27, DERA, DGKI, DIPK1A, DNA2, DNAJB2, DPF3, DPP7, DPYSL2, DUSP7, ECI1, EDN1, EGFR, EGLN1, EGR1, EMG1, ENHO, ENO1, ERF, ERG28, ERGIC2, ESRP1, F2R, FAM114A1, FAM221A, FARSB, FASTKD3, FAT1, FEM1C, FGB, FGF4, FGG, FNTA, FOSB, FOXJ2, FSCN1, G0S2, GABRB1, GALR1, GAMT, GATAD1, GGA1, GGT5, GHR, GIT1, GIT2, GJA1, GJB3, GK2, GLIPR2, GLP2R, GLRB, GLRX, GNAS, GNPTAB, GOLM1, GPM6A, GRB10, GRID1, GRN, GRTP1, GSK3B, GSPT1, GUCA1C, GZMA, HCAR3, HECA, HES6, HFE, HGSNAT, HIC2, HIRA, HLA-C, HLA-DMA, HMGA1, HMGCS1, HNF1B, ID1, IER2, IFNA16, IFNG, IFRD2, IL1R1, IL2, IRAK2, IRF6, ITGB5, JADE2, JPH1, JPT1, JUNB, JUND, KARS1, KAT6B, KCNMB1, KDM3B, KIF1A, KIF3A, KIF5B, KIF5C, KLF9, KLHL24, KLK8, KRTAP17-1, LBR, LCP1, LDLR, LETM2, LHFPL6, LIFR, LIMA1, LIPE, LMAN2, LRP8, LTB, LUC7L3, MC1R, MCAM, MCM7, ME2, MED23, MLLT3, MMP8, MNT, MRPL40, MRPL46, MRPS11, MSN, MTAP, MYO6, MYOG, NAIP, NDUFA5, NECTIN3, NEK11, NFKBIE, NID2, NOCT, NRDC, NRG2, NUP155, NUP93, NXNL2, OMD, OR10A6, OR10S1, ORC2, P2RY14, PAK1IP1, PARP12, PATZ1, PBX1, PCDH7, PDAP1, PDCD4, PDHX, PFKFB3, PGAM1, PGM3, PIEZO2, PIGF, PKP4, PLAAT1, PLAGL2, PLEKHB2, PLPP5, PMAIP1, POLD4, POLE2, POLR2A, PPHLN1, PPY, PRCC, PRDX1, PRIM2, PRKCH, PRKD3, PRPF40A, PRTN3, PSENEN, PSMA3, PSMB11, PSMC3IP, PSMD6, PSMF1, PTGS2, PTPRCAP, RAB10, RAB28, RAB30, RAB33A, RAB40C, RACGAP1, RAP1GDS1, RB1, RBM4B, RCBTB1, RFC4, RHOB, RHPN2, RIPOR1, RLN2, RNASE4, RNF170, RPL22, RPS10, RSF1, RSL24D1, RUNX1, RUVBL2, SBSPON, SDC4, SEC63, SELPLG, SEMA3B, SEMA3C, SERPINA1, SERPINB13, SERPING1, SETDB1, SF3B4, SH3BP5, SHC1, SLBP, SLC16A3, SLC25A51, SLC25A53, SLC30A9, SLC8B1, SLCO2A1, SMARCD2, SMC2, SMC5, SMIM11, SNN, SPG7, SRF, SRRT, SRSF4, SRSF7, SSBP2, ST6GALNAC4, STAR, STK11, STXBP1, SYT7, TAPBP, TATDN2, TBX5, TCEA1, TCEAL9, TCIM, TDRD1, TECPR2, TERF1, TESC, TEX12, TFDP2, TFPI, TGDS, TGM2, THUMPD2, THYN1, TJP1, TLE5, TMBIM1, TMEFF1, TMEM116, TMEM200B, TMEM214, TMPO, TNC, TNFAIP3, TRAF3IP3, TRIM6, TRIO, TRMT11, TRNT1, TRPV6, TRUB2, TSEN34, TSHZ1, TSHZ2, TTLL1, TUBB2B, TWF1, UBE2C, VEGFB, VPS45, VSIG1, WDR74, XPOT, YPEL5, ZBTB16, ZNF444, ZNF451, ZNF623

Column: ADVS-8-2101458-s013.xlsx-S_Table_8_3_GSE21032-Unnamed_209
Caption: Supporting Table 8.3  Click here for additional data file
Genes (390): AAK1, ABCD4, ADAM9, ADD3, ADGRV1, ADH1C, AGFG1, AGMAT, AGPAT5, AGR2, AKT1S1, ALDOC, ALKBH2, AMACR, AMOTL2, ANXA7, APP, AQP9, ARG1, ARG2, ARHGEF12, ATP13A3, ATP6V0C, ATP6V1B2, ATP8A2, ATPAF2, AURKA, AVPR2, BCL11B, BCL2A1, BCR, BCS1L, BHLHE40, BMP7, BSG, BUB1, C1S, C1orf210, CA12, CACNB2, CAMKMT, CAMSAP2, CAP2, CAPG, CARS1, CCDC6, CCL26, CCND2, CCNG1, CCNT1, CCR1, CD44, CD6, CD9, CDO1, CDV3, CEBPD, CEL, CERS4, CFLAR, CHAF1A, CHD4, CIAO1, CIC, CILK1, CKLF, CLOCK, CNOT9, CNPY2, COL14A1, COPA, CPVL, CRKL, CSRNP3, CSRP2, CTNND2, CYBC1, DCTD, DDX19A, DEGS2, DGAT1, DGLUCY, DHX34, DKC1, DLGAP5, DMD, DNAJB7, DNPH1, DUSP4, EBF3, EDNRB, EEF1B2, EHF, EID2, EIF2B4, ELL3, EMC1, ENO3, ENPEP, ENSA, EPB41L4A, EPDR1, ETV4, EXOSC5, EYA2, FADS1, FBLN5, FBXO32, FBXO46, FEM1B, FGFR1, FGG, FHOD1, FLCN, FURIN, FZD10, FZD2, GALNT16, GBP3, GCDH, GDE1, GFM1, GJA10, GKAP1, GLMN, GMNN, GNB4, GRTP1, GSN, GSTA3, GTF2I, GTF3C1, GTSE1, GUCY1A1, H2AC6, HACE1, HADH, HAGHL, HBEGF, HCCS, HECTD3, HESX1, HLA-C, HLA-G, HMGCR, HOMER2, HOXA9, HPS4, HSP90AB1, HSPA8, IDE, IFI35, IGFBP7, IGFLR1, IKZF1, IL20, IL23A, IL26, IMP3, INPP1, INSL4, INSR, IPMK, IRF1, IRGM, ITM2A, IZUMO3, KALRN, KCNJ15, KCNMA1, KIF20A, KIF2A, KIR2DL1, KLF8, KRIT1, LAMA2, LAMA5, LECT2, LHFPL2, LMNB1, LPAR2, LPIN1, LRRC15, LUC7L3, MAD1L1, MAGED1, MALT1, MAN2A1, MAP3K19, MAP3K7, MAP4, MAPK8IP1, MAPT, MC2R, MDH1, MED17, MED31, MEF2C, MELK, MET, METTL21A, MLF2, MMP10, MMP9, MPC2, MREG, MSH3, MYBL2, MYF6, MYO9B, NADK2, NAMPT, NCBP2, NDUFAF3, NDUFS1, NEURL1, NFKBIA, NINJ1, NIPA1, NKAIN3, NMT1, NOMO2, NOPCHAP1, NPEPPS, NPTX1, NR4A2, NRG1, NSF, NUP205, NUP214, NUP58, NUP88, NUP93, OMP, OPTN, OR1K1, OR4X1, OSGIN1, OTUB1, PAICS, PAK5, PALLD, PAPPA, PBK, PCDHGC3, PCLAF, PCSK5, PDCD1LG2, PDGFB, PELI1, PEX7, PGAM1, PGK1, PGLYRP4, PGM1, PHACTR2, PIAS1, PIK3C2B, PITPNC1, PLAA, PLEKHS1, PNRC2, POFUT1, POLD2, POLG, PON3, POU2AF1, PPCS, PRKCB, PRMT2, PROM2, PRSS35, PSMA1, PSMA2, PSMB7, PSPH, PTCRA, PTGER3, PTPRN2, PUDP, QSOX2, RAB35, RAD21, RAD51, RAD51AP1, RAP1GAP, RAP1GAP2, RAP2C, RASSF8, RHOBTB1, RIN1, RIPOR1, RND1, RPL12, RPL13A, RPS11, RPS9, RSAD1, RSAD2, SAP30, SAR1B, SATB1, SEC14L1, SECTM1, SEMA6A, SEMA6D, SERPINB2, SERPINB3, SERPINB9, SETDB1, SIGLEC6, SIRPA, SLC15A2, SLC19A1, SLC22A5, SLC2A10, SLC30A4, SLC35B1, SLC37A4, SLC5A4, SLC66A2, SLCO4C1, SOWAHC, SPART, SPI1, SPTLC1, SRP54, SRPK2, SSX1, ST8SIA1, STAG2, STC2, SURF2, SUSD3, TAF1B, TBC1D10A, TBX1, TBX3, TEAD4, TENT4B, TET2, TFEC, TGFBR1, THBD, TIMM13, TIMM17A, TIMM8A, TLE4, TLK1, TM4SF1, TMCO4, TMEM181, TMEM9B, TNF, TNFAIP2, TNFRSF10B, TNFRSF12A, TNPO1, TOP1, TOP1MT, TPST2, TRAF3IP3, TRAF4, TRIM16, TRMO, TRMT6, TRNP1, TRPC3, TTC3, TUBB4B, TUBGCP4, UBA52, UBE2L6, UBL7, UBR5, UBR7, UNC119, UTP14A, VPS53, VSTM4, WNK1, WSCD1, ZFP57, ZMYND8, ZNF14, ZNF239, ZNF354A, ZNF385D, ZNF704, ZWINT

Column: ADVS-8-2101458-s013.xlsx-S_Table_8_3_GSE21032-Unnamed_210
Caption: Supporting Table 8.3  Click here for additional data file
Genes (391): ADAMTS3, ADARB1, ADGRF4, ADGRG5, ADK, AFG2B, AHSA1, AK2, AKT3, AKTIP, ALAS1, AMDHD2, AMHR2, ANGPTL2, ANKLE2, ANKRD6, ARAP2, ARB2A, AREG, ARF4, ARFGEF3, ARHGAP19, ARHGEF2, ARMC1, ASAP1, ASB11, ASB13, ASGR2, ATP2A1, ATP4A, ATP5F1B, AURKB, B3GALT1, B3GALT2, B3GNT2, BAZ1A, BCL2, BET1L, BHLHE40, BIRC5, BMX, BOLA2, BPHL, BRD3, BTBD2, BTBD3, BTBD9, BTK, CACHD1, CADM1, CADPS2, CALHM2, CAMK2D, CAPN10, CAPN13, CAPN3, CARM1, CAT, CBX1, CBX4, CBX5, CCAR1, CCL20, CCL8, CCNT2, CDC42, CDK4, CDK6, CDK8, CENPA, CENPN, CFAP206, CFH, CHADL, CHAMP1, CHEK1, CHMP1B, CHRM1, CKS2, CLCF1, CLU, CNNM3, CNOT2, COL15A1, COL4A2, COPB2, COPG1, COQ8A, COX5A, COX7B2, CPD, CPSF1, CRABP2, CRY1, CRYM, CTSZ, CXCL16, CYB5A, CYCS, CYP4A11, DEPTOR, DGKA, DGKD, DHCR24, DHFR, DNAJA1, DNMT1, DOK5, DRAM1, DUT, DYNC2I2, DZIP3, EI24, EIF3C, ELAVL2, EML3, ENPP1, EPB42, EPS8, ERBIN, ERGIC3, FAM53B, FBXW2, FCAR, FCN3, FECH, FMO1, FMR1, FNTB, FOSL1, FSCN1, G0S2, G6PC3, GALNT11, GALNT14, GALR3, GARIN5A, GATA3, GBP2, GCNT2, GEM, GFUS, GLUD1, GNAS, GNG8, GPR12, GPR4, GPRC5C, GRIK5, GSDMB, GSTA1, GTPBP3, GYPB, H1-0, H3-3B, H3C10, HACE1, HASPIN, HBP1, HCCS, HDLBP, HERC3, HILPDA, HIPK2, HIVEP2, HK2, HLA-DPA1, HMGA2, HMGB2, HMGCS1, HNRNPH3, HOXB5, HOXD1, IGDCC3, IGF2BP3, IGSF1, IKBKB, IL1A, IL22, IL6R, IL7, ILDR1, IRAK2, ITGB2, ITGB3BP, JOSD1, KANK1, KCNN4, KCTD15, KDM6B, KGD4, KIF3C, KIFBP, KIR2DL2, KLC1, KLHL22, KLHL42, KLK8, KNSTRN, L3MBTL1, LDLRAD4, LEFTY2, LGR5, LINGO1, LPCAT3, LPXN, LSM2, LYPD3, LYPLA2, LYRM1, LYSMD2, MAOB, MAP10, MAP2K3, MAPK1, MAPK13, MC3R, MCM3, MCM7, MCMBP, MED11, MED13L, MEF2A, MET, MGST1, MMP1, MMP11, MNAT1, MON1B, MOSPD2, MPDZ, MRPS25, MSN, MSX1, MT1B, MTDH, MTMR1, MYBL1, MYLIP, MYO1B, MZT2A, NAGLU, NARF, NDRG2, NELL1, NINJ2, NONO, NOP10, NOP2, NR6A1, NUP58, OPN4, OR2B2, OR4D5, OR5D13, OSMR, P2RY14, PAPPA, PAX8, PCDH7, PCK1, PCYT1B, PDLIM2, PEA15, PEX13, PHKA2, PKD2L1, PLAUR, PLCB3, PLP2, PLPP5, POM121, PPM1H, PPM1L, PPP1R13L, PSMA2, PSMD12, PTGES, PTGR3, PTGS2, PTPRD, PTPRE, PYHIN1, RAB15, RAB2A, RABEPK, RAD51AP1, RAD54L, RANBP2, RARS2, RB1, RBM14, RECQL5, RFTN1, RFTN2, RGS2, RGS3, RIDA, RNASE2, RNF151, RNGTT, ROM1, RPL39, RPS12, RRP1B, RUSC1, S100A12, SACK1G, SAR1B, SAYSD1, SCHIP1, SCNN1A, SCT, SDC4, SEC62, SERINC3, SERPINB3, SERPINF1, SESN2, SFPQ, SHFL, SIAH2, SLC15A3, SLC16A7, SLC1A6, SLC44A4, SLC5A6, SLC5A7, SLC67A1, SLC6A3, SLC9A4, SLCO3A1, SMIM8, SMPDL3B, SMS, SOCS6, SORBS1, SORL1, SOS2, SOX11, SOX2, SPHK1, SPON1, SRP9, SRSF7, ST6GALNAC5, ST8SIA2, STAT1, STAT5B, SUZ12, SYT17, TANC2, TBC1D22B, TEAD1, TESPA1, TFRC, TGFBR2, TGOLN2, TMEM167A, TMEM67, TNRC6C, TPM3, TRA2B, TRIM22, TRMT1L, TRPC4, TRPC6, TSGA10, TSPO, TTC3, UBE2K, UCHL1, UGP2, UIMC1, USP1, USP13, USP47, VCAM1, WDR74, WDR93, WFS1, XBP1, ZC3H12A, ZMYND11, ZNF185, ZNF331, ZNF385A, ZNF407, ZNF804A, ZNF852, ZWINT

Column: ADVS-8-2101458-s013.xlsx-S_Table_8_3_GSE21032-Unnamed_211
Caption: Supporting Table 8.3  Click here for additional data file
Genes (385): AAAS, ABCB11, ACACB, ADAM10, ADAM8, AKR1C3, ALCAM, ANGPTL4, ANKRD11, ANXA4, AP1G2, AP1S2, AP3S1, APOC2, APP, ARHGAP18, ARHGEF15, ARHGEF26, ARMC7, ARNT2, ASS1, ATP1B4, ATP4B, ATP5ME, ATP6V1A, AURKA, AVPI1, BASP1, BBIP1, BCAR1, BCAS1, BCL2L14, BOD1, BTBD6, C1orf54, C5orf15, CA2, CACNB3, CADM4, CAND1, CAPRIN2, CASP1, CCL16, CCR1, CCR7, CCT7, CD36, CD55, CDA, CDC6, CDCP1, CDKL5, CDKN2B, CEP170B, CFDP1, CFLAR, CFP, CHMP2B, CHODL, CHRDL1, CHRNA10, CLDN10, COL14A1, COL27A1, COL5A1, COL7A1, COQ10B, COX7A2, COXFA4L3, CP, CRY1, CRYZ, CTDP1, CTSB, CUL3, CXCL1, CXCR4, CYB5B, CYP27A1, CYRIB, DDIT3, DDX21, DDX50, DEDD2, DEPP1, DHX58, DNAJB6, DPYD, DRC8, DTL, DTYMK, DUSP6, DYRK4, E2F1, ECHS1, EHD1, EIF4A1, EIF4H, ELL2, ELMO1, EPHB3, ERCC4, ERGIC3, ERLIN2, ERO1B, ESD, EXOSC8, F10, FABP5, FAM217B, FANCM, FAP, FAS, FBXW2, FGF7, FIGNL1, FKBP4, FOXB2, FOXO3, FXYD5, FYN, FZD6, GALNT9, GATM, GCLC, GET1, GLIPR1, GNB1, GNG8, GPM6B, GSDMA, GTF2E1, GTF2H3, H4C9, HAPLN1, HAS2, HCN2, HDLBP, HERPUD2, HLA-A, HLA-F, HMGCS2, HNRNPA2B1, HNRNPU, HOXC6, HS3ST1, HSPB2, HSPH1, HYAL2, ID2, IDH1, IK, IL10, IL13RA1, IL23A, INMT, INO80D, IPO4, IRS2, ITM2A, JPT1, KAT6A, KCNC4, KDM2A, KDM5B, KHDRBS3, KIF2A, KIF5A, KIR2DL3, KIT, KL, KLF3, KLHL31, KMT5B, KRCC1, KRT6A, KRT7, LIN7B, LPA, LRRC37A, LRRN2, LSM6, LTB4R2, LTBP1, LYPLAL1, LYSMD2, MAGED2, MAN2A1, MAN2B1, MAP3K6, MAP4K3, MAPK14, MARF1, MAT2B, MC4R, MCCC2, MCFD2, MCM5, MDM2, MED13, MMP2, MPZL2, MRPS10, MS4A6A, MSH2, MSH6, MTCL1, MTREX, MUS81, MYO16, NAP1L1, NAPSA, NASP, NAV2, NCOR2, NDUFS5, NECTIN4, NEDD9, NEFL, NHERF1, NOL8, NPB, NPY, NT5M, NTF3, NUCLEOLIN, NUDT15, NUP153, NUP210, NUP37, ODF2, OR2A2, OR5D16, OSGIN1, OSMR, OXSR1, PAFAH2, PALLD, PARK7, PARP1, PBX3, PCTP, PDP1, PDXK, PEBP1, PGM2, PHF11, PI4KB, PIDD1, PLAAT2, PLCG2, PLOD2, PLPP1, PLXNA2, PMP22, POGLUT2, POPDC1, PORCN, POU2F2, PPFIBP2, PPP1R9B, PRPF3, PRR9, PSAT1, PSMA3, PSMA7, PSPH, PTGER2, PTPRN, PTX3, PXN, RAB39B, RAB3GAP2, RACK1, RAD18, RANGAP1, RAP2A, RARA, RASEF, RASGRP3, RBM5, RBP4, RELA, RFC4, RGS2, RHAG, RHBDD2, RHBDF1, RHOU, RICTOR, RILPL2, RIT1, RO60, RPL10, RPS13, RPS27L, RPS3A, RPS6KA2, RRM2, RTCA, SACM1L, SAP30, SCML2, SCN8A, SEC14L1, SEC14L2, SEMG1, SERP2, SERPINB4, SFT2D2, SGMS1, SHISA5, SIAH2, SLC16A1, SLC16A9, SLC25A20, SLC38A12, SLC66A3, SMAD4, SMPD2, SNAP47, SNRPD1, SOAT1, SORL1, SPAG5, SPANXC, SPATA20, SPINT2, SPNS2, SPON2, SREBF1, SS18L1, ST14, STC2, STIL, SUGP2, SUPT5H, SURF4, SURF6, TADA3, TATDN2, TBXA2R, TCEA2, TDG, TEAD4, TFAP2C, TGFB3, TIMM44, TLE4, TLR1, TMCO1, TMEM120B, TMEM217, TMEM45B, TMF1, TMPRSS6, TNFRSF17, TNK2, TP53I3, TRMT61A, TRPC5, TUBB4B, TUBD1, TXN, UBA5, UBAP2L, UBD, UBE2A, UBE2D3, UBE3C, USP3, VCL, VEGFC, VWCE, WDR83OS, WFDC8, WNT5B, YWHAZ, ZDHHC2, ZFYVE28, ZNF518A, ZNF589, ZNF652, ZNF843, ZNRF2
